Paper: PMC9067510
Gene lists read by software from the paper's tables and supplementary files (Rummagene). Names were converted to human gene symbols, whatever the organism studied; row order is not kept.

Column: KADI_11_2063471.nxml--Gene_symbol
Caption: included CCNB1, BUB1B, CNNB2, NUSAP1, DLGAP5, TPX2, ASPM, CDK1, AURKB and BUBI (Figure 3b, **Table 1**)  Top 10 genes with the most neighbours and expanded nodes in CytoscapeASPMDLGAP5CCNB1NUSAP1CCNB2CDK1AURKBTPX2BUB1BBUB1
Genes (10): CDK1, AURKB, CCNB1, DLGAP5, ASPM, TPX2, BUB1B, NUSAP1, BUB1, CCNB2
